Source: Rummagene, which extracts columns of genes from supplementary tables. Genes are given as human symbols even where the study used another organism, and not in the table's order.

Genes (5): CYP11A1, CYP19A1, FSHR, LHCGR, VEGFA
Column: jrd-67-380.nxml--Target_gene
Caption: Master Mix (Toyobo Co., Ltd., Osaka, Japan), 0.5 μl of specific primers (10 μM) (**Table 1**)  List of primers for RT-qPCRCaspase-3Caspase-8Caspase-9CYP11A1CYP19A1FSHRLHCGRVEGF18s rRNA

Paper: PMC8668377
